Source: Rummagene, which extracts columns of genes from supplementary tables. Genes are given as human symbols even where the study used another organism, and not in the table's order.

Genes (12): IL5 IL10 CXCL10 CCL11 CXCL8 CCL17 CXCL11 CCL27 IL17A CCL3 IL6 IL4
Column: 41598_2023_Article_32513.nxml--Unnamed_0
Caption: We found that CXCL9 levels significantly correlated with CXCL10 levels and moderately correlated with CCL**3**  Correlation of biomarkers with CXCL9 levels in patients with asthmaIFN-γTNF-αIL-4IL-5IL-6IL-10IL-16IL-17IL-25CCL3CCL11CCL27CCL17CXCL8CXCL11CXCL10

Genes (38): CXCL17 CXCL13 CXCL2 CCL7 CXCL5 CCL13 CXCL10 PF4 CCL2 CXCL6 CXCL14 CCL5 CXCL11 CCL27 ID1 CCL1 CCL19 CCL18 CXCL8 CCL14 CCL28 CCL24 CCL26 CCL23 CCL8 CXCL16 CCL15 CXCL1 CXCL12 CCL16 CXCL3 PPBP CCL3 CCL17 CCL22 CCL4 CCL25 CCL11
Column: 41598_2023_32513_MOESM1_ESM.xlsx-Cross-reactivity_with_other_che-Unnamed_1
Caption: Supplementary Information 1

Paper: PMC10066986
